Paper: PMC7480127
Source: Rummagene, which extracts columns of genes from supplementary tables. Genes are given as human symbols even where the study used another organism, and not in the table's order.

Column: etm-20-05-09178.nxml--A_Upregulated
Caption: specific biomarkers, the 19 upregulated genes were selected for further analysis (Fig. 1A and **Table II**)  The 19 upregulated genes and the 19 most significant downregulated genes associated with cholangiocarcinoma, identified using robust rank aggregationGene symbolCOL1A1PDZK1IP1MMP7SPP1CEACAM6UBDRAB25MUC1CEACAM7SULF1KRT7KRT19MMP11FAPDCDC2EPCAMCOL1A2VCANLAMC2B, DownregulatedTATMT1MMT1GFBP1BHMTMETTL7AADH1CMT1HALDOBMTTPMT1XAPOC3SEPP1MT1EOTCADH4APOFFOLH1GSTA2
Genes (38): COL1A1 MT1M LAMC2 COL1A2 OTC ADH1C APOC3 EPCAM ADH4 KRT7 ALDOB KRT19 APOF MT1X SPP1 MT1E MMP7 TAT VCAN MT1G SELENOP FBP1 TMT1A GSTA2 SULF1 MMP11 UBD RAB25 FOLH1 MT1H FAP MTTP MUC1 CEACAM7 DCDC2 BHMT PDZK1IP1 CEACAM6
